Paper: PMC6559951
Gene lists read by software from the paper's tables and supplementary files (Rummagene). Names were converted to human gene symbols, whatever the organism studied; row order is not kept.

Column: 41598_2019_Article_44854.nxml--Between_groups
Caption: not see significant differential gene expression across the grade 2 and 3 LGG (Table **1**)  Differential expression of NLRs and NLR-associated genes in gliomaGenep-valueMSR1TP53BCL10CASP1NOD1NLRC4CARD8EGFRPSEN1MAVSNLRP12PYCARDNOD2ATN1NLRP6CDK11BBCL2L1PARP1NLRC3AIM2NLRX1NLRP3
Genes (16): AIM2, ATN1, BCL10, BCL2L1, CARD8, CDK11B, EGFR, MAVS, NLRC3, NLRP3, NLRP6, NLRX1, NOD1, PARP1, PSEN1, TP53
